Paper: PMC4666351
Source: Rummagene, which extracts columns of genes from supplementary tables. Genes are given as human symbols even where the study used another organism, and not in the table's order.

Column: gkv1005.nxml--No
Caption: in both monomers. Asn181 makes a similar but longer hydrogen bond with A18. A ND**2**  Specific DNA–protein interactionsC1C2C3C4C5C6C7C8C9C10C11C12C13C14C15C16C17C18C19C20C21C22C23C24C25C26C27
Genes (14): C12orf57 POLR3H C5 NUCLEOLIN C7 TBL1XR1 SUPT20H C2 C9 C4A PLAC8 BBS9 C6 C3
